Gene lists read by software from the paper's tables and supplementary files (Rummagene). Names were converted to human gene symbols, whatever the organism studied; row order is not kept.

Genes (5): C2, C3, C4A, C5, C6
Column: v1.xml-Table_2-Unnamed_1

Paper: PMC3155423
